Gene lists read by software from the paper's tables and supplementary files (Rummagene). Names were converted to human gene symbols, whatever the organism studied; row order is not kept.

Genes (6): MAOA, SNAP25, DRD4, NET1, TPH2, SLC6A3
Column: 1471-244X-10-102.nxml--Gene
Caption: VNTR (χ2 = 7.00, df = 2, p = 0.03) and one NET1 SNP, rs11**5**  QTDT analysisGeneDRD4DAT1SNAP255-HTTMAOANET1

Genes (5): NET1, MAOA, DRD4, SNAP25, SLC6A3
Column: 1471-244X-10-102.nxml--Unnamed_0
Caption: VNTR (χ2 = 7.00, df = 2, p = 0.03) and one NET1 SNP, rs11**5**  QTDT analysisGeneDRD4DAT1SNAP255-HTTMAOANET1

Paper: PMC3014905
